Paper: PMC9920072
Source: Rummagene, which extracts columns of genes from supplementary tables. Genes are given as human symbols even where the study used another organism, and not in the table's order.

Column: materials-16-01043.nxml--Number
Caption: C1 as the least important are deleted (Table 4). As a result, a new **Table 9**  Pairwise comparison as sensitivity analysis according to the “rank reversal” approach. The weighting and placement of the remaining criteria in relation to each other remains the same in relative termsC2C3C4C5C6C8C9C10
Genes (8): C12orf57, C2, C3, C4A, C5, C6, C7, C9
